Paper: PMC9886283 (part 224 of 238)
Gene lists read by software from the paper's tables and supplementary files (Rummagene). Names were converted to human gene symbols, whatever the organism studied; row order is not kept.

Column: Table1.XLSX-target_module_dn_symbol-Unnamed_196
Caption: Click here for additional data file
Genes (2473): AACS AAK1 AAMP AAR2 AARS1 AASDHPPT ABCB9 ABCC4 ABCC8 ABCC9 ABCD4 ABCE1 ABCF3 ABHD8 ABLIM3 ABRAXAS2 ACACA ACADL ACAN ACBD3 ACE ACO2 ACOT9 ACP5 ACTB ACTN1 ACTN4 ACTR1A ACTR6 ACYP2 ADA2 ADAM11 ADAM23 ADAM30 ADAMTSL2 ADAP2 ADAR ADARB2 ADCY3 ADCY7 ADD1 ADGRB1 ADGRE2 ADGRE5 ADI1 ADIPOR1 ADPGK ADTRP AFG3L2 AGGF1 AGPAT1 AGPS AGTPBP1 AHSA1 AK2 AKAP11 AKAP6 AKAP7 AKR1B1 AKR1C2 AKR1C3 AKT1 ALAS1 ALDH18A1 ALDH1A3 ALDH3B1 ALDH9A1 ALDOA ALPL AMD1 AMOTL2 AMPD1 ANAPC13 ANAPC5 ANGPT2 ANGPTL7 ANKRD2 ANKRD27 ANO2 ANP32A ANP32B ANP32E ANXA10 ANXA11 ANXA2 ANXA3 ANXA5 ANXA7 AOC2 AP1S2 AP2M1 AP2S1 AP4E1 AP4M1 AP5Z1 APAF1 APC2 APEX1 API5 APMAP APOBEC2 APOBR APP APRT AQP7 ARAP3 ARCN1 AREL1 ARFIP2 ARHGAP1 ARHGAP19 ARHGAP32 ARHGAP33 ARHGAP44 ARHGDIA ARHGDIG ARHGEF10L ARHGEF15 ARHGEF3 ARHGEF6 ARK2N ARL2 ARL4C ARMC6 ARMC8 ARMCX1 ARMCX6 ARPC1B ARPC3 ARPC4 ARPC5 ARPC5L ARPP21 ARRB1 ARSB ARSJ ASAP2 ASB7 ASB8 ASF1B ASNSD1 ASPHD1 ASPM ASPSCR1 ASRGL1 ASXL2 ATAD2 ATAD2B ATAT1 ATF1 ATF4 ATF5 ATG2A ATG4B ATG5 ATG7 ATG9A ATMIN ATP1B2 ATP5F1B ATP5F1C ATP5MC1 ATP5MC2 ATP5MC3 ATP5PD ATP5PF ATP6V0D1 ATP6V0E2 ATP6V1D ATPAF2 ATRNL1 ATRX AURKA AURKAIP1 AVEN AVPR1A AXL AZI2 B2M B3GNT2 B4GALT5 B9D1 BAD BAG3 BAK1 BARX2 BAX BAZ2A BAZ2B BBIP1 BBOX1 BBS10 BBS7 BBS9 BCAP31 BCL11A BCL7A BCL7B BCLAF1 BECN1 BEND5 BEX1 BEX3 BEX4 BIN1 BIRC5 BLCAP BLM BLNK BLVRB BLZF1 BMERB1 BMI1 BMP4 BMP6 BMP7 BMS1 BNIP3L BOLA1 BOP1 BRAP BRCA1 BRCA2 BRD3 BRD8 BRF1 BRMS1 BSN BST2 BTBD3 BTG1 BTG2 BTN2A1 BTN3A2 BTN3A3 BUB1 BUB1B BUB3 BUD23 BZW1 C14orf93 C19orf53 C1D C1orf115 C2CD5 C4BPA C4BPB C8orf33 C9orf40 CA5B CA6 CABYR CACNA1C CACNA1H CACNB1 CACNG2 CACNG3 CACNG4 CACYBP CAD CADM3 CALCOCO1 CALCOCO2 CALCRL CALD1 CALM3 CALR CALU CAMK2A CAMK2B CAMK2N1 CAMKV CAMTA2 CANT1 CAP1 CAPN11 CAPNS1 CAPRIN1 CARD10 CARD9 CARF CARHSP1 CASP10 CASP5 CASQ2 CAV1 CBFB CBX4 CBX6 CBX8 CCDC102B CCDC177 CCDC25 CCDC28A CCDC86 CCDC91 CCIN CCKBR CCL20 CCL5 CCN1 CCN2 CCN5 CCNA2 CCNB2 CCNC CCND1 CCND2 CCND3 CCNE1 CCNF CCNG1 CCNH CCNI CCSER2 CCT2 CCT3 CCT6A CD14 CD27 CD2AP CD320 CD34 CD37 CD4 CD44 CD53 CD68 CD81 CD86 CD9 CDADC1 CDC123 CDC20 CDC23 CDC25A CDC34 CDC37L1 CDC6 CDCA3 CDCA4 CDH1 CDH4 CDH5 CDIP1 CDK1 CDK3 CDK4 CDK6 CDK7 CDKL1 CDKL3 CDKN1C CDKN2AIP CDKN2D CDKN3 CDO1 CDT1 CDV3 CELF3 CEMIP2 CEND1 CENPF CEP162 CEP290 CEP295 CEP55 CEP57 CEP72 CEP83 CETP CFAP20 CFAP410 CFAP44 CH25H CHAD CHAF1A CHCHD2 CHEK2 CHFR CHGA CHI3L2 CHKB CHL1 CHMP2A CHMP2B CHMP4A CHMP5 CHMP7 CHRDL1 CHTOP CIAPIN1 CIRBP CKAP4 CKMT2 CKS1B CKS2 CLASP2 CLCN7 CLDN10 CLDN18 CLDN5 CLEC10A CLEC16A CLEC1A CLGN CLIC1 CLIP2 CLK3 CLN8 CLP1 CLSTN1 CLSTN2 CLTB CLTC CLUH CMAS CMC2 CMPK1 CNDP2 CNKSR2 CNN2 CNNM1 CNNM2 CNOT7 CNP CNPY2 CNTN2 COA1 COA3 COBLL1 COCH COG2 COL15A1 COL4A4 COL4A6 COL5A3 COL6A1 COL6A2 COL9A1 COL9A2 COLEC12 COLQ COMMD10 COMMD4 COMMD9 COPS6 COPZ1 COQ2 COQ3 COQ9 CORO1A CORO1C COTL1 COX11 COX4I1 COX5A COX6C COXFA4 CPE CPLANE1 CPM CPSF6 CPSF7 CR1 CRABP1 CRCT1 CREB1 CRIP2 CRISPLD2 CRK CRLF1 CRLF3 CROCC CRYBG2 CRYL1 CRYZ CSF1R CSNK1A1 CSNK1D CSRP1 CST3 CSTPP1 CTBS CTF1 CTIF CTNND1 CTR9 CTSA CTSC CTSK CTSL CTSZ CUEDC1 CWF19L1 CXCL1 CXCR4 CYB5B CYB5R2 CYBRD1 CYC1 CYCS CYFIP2 CYLD CYP2R1 CYP3A4 CYP46A1 CYP4F11 CYP4F3 CYP7A1 CYP7B1 CZIB DAD1 DAGLA DAP3 DARS2 DAZAP1 DBF4B DCAF8 DCBLD2 DCPS DCTD DCTN2 DCTN3 DCUN1D4 DCX DDAH1 DDB2 DDIT4 DDX1 DDX11 DDX31 DDX39A DDX42 DDX54 DEK DELE1 DENND4A DENND5A DERA DESI1 DGCR8 DGKD DGUOK DHCR24 DHFR DHODH DHRS7 DHRS7B DHTKD1 DHX34 DHX57 DHX58 DIPK2B DIRAS2 DKC1 DLD DLG5 DLGAP5 DLX5 DMAC2 DMXL1 DMXL2 DNAH17 DNAH7 DNAI4 DNAJB5 DNAJC1 DNAJC17 DNAJC2 DNAJC8 DNAJC9 DNM1 DNM3 DNMBP DNMT3A DOK1 DOK2 DOK4 DOLK DOP1B DPH5 DPM3 DPP4 DPP8 DR1 DSC1 DTNA DTX3 DTYMK DUOX1 DUS4L DUSP10 DUSP3 DUSP4 DVL2 DYNC1LI2 DYNLL1 DYNLRB1 DYNLT1 DYRK4 DZANK1 E2F3 E2F4 E2F6 EBF2 EBP ECD ECH1 ECHS1 ECI2 ECSIT EDC4 EDF1 EDN1 EDNRA EED EEF1A1 EEF1A2 EEF1D EFCAB14 EFHD2 EFNA4 EFS EGFR EHBP1L1 EHD1 EHD2 EHHADH EIF2B2 EIF2S1 EIF3B EIF3F EIF3G EIF3K EIF4A1 EIF4B EIF4EBP1 EIF5 EIF5A2 ELAPOR1 ELL ELOA EMC6 EMID1 EML3 EMP3 ENDOG ENGASE ENO1 ENOPH1 ENPEP ENPP1 ENTPD1 ENTPD7 ENTREP2 EP300 EP400 EPB41L1 EPB41L2 EPB41L4A EPB41L5 EPHB1 EPN3 ERBB4 ERCC5 ERG28 ERGIC2 ERH ERI2 ERLIN2 ERMAP ERN1 ERO1B ERP29 ESD ESM1 ETFA ETNK2 ETNPPL ETV3 ETV7 EVI2A EXD2 EXO1 EXOSC9 EXPH5 EXTL2 EYA2 EYA3 EZH2 FABP5 FAH FAHD2A FAM111A FAM114A2 FAM131B FAM174C FAM193B FAM20B FAM222B FAM32A FAM50A FAM53B FAM53C FANCI FASN FASTK FASTKD4 FAT2 FAU FAXDC2 FBL FBN2 FBXL14 FBXL7 FBXO2 FBXO40 FBXO5 FBXO7 FBXW11 FCGR2C FCN3 FCRL2 FERMT2 FEZF2 FFAR3 FGFBP1 FHL2 FHL3 FIRRM FJX1 FKBP10 FKBP3 FLCN FLNA FLNC FLOT2 FLRT3 FMNL1 FN1 FNBP1 FNTA FOSL1 FOXI1 FOXO1 FOXO4 FOXRED2 FPGS FRYL FRZB FSCN1 FST FSTL1 FTL FTO FUBP1 FUCA1 FXYD5 FXYD6 FYCO1 FZD9 G3BP1 G3BP2 G6PD GAB1 GABPB1 GABRA3 GABRA4 GABRD GAL3ST1 GAL3ST4 GALE GALNT2 GALNT3 GALT GAS1 GAS2 GAS2L1 GATAD2A GATD3 GBE1 GBP1 GCC1 GCDH GCNT1 GDAP1 GDAP1L1 GDF11 GDF15 GEMIN4 GFPT2 GFUS GGCT GGNBP2 GID8 GINS1 GINS2 GIPC2 GJA1 GJC1 GJC2 GLB1L GLI1 GLOD4 GLRX GLT8D2 GMDS GMFB GMFG GMPR GMPS GNAI2 GNAS GNB2 GNB5 GNG10 GNG13 GNG4 GNG5 GNL3L GNLY GNRH1 GOLGA3 GOLGB1 GOLPH3 GOLT1B GPAA1 GPALPP1 GPATCH2L GPATCH3 GPBP1L1 GPD1L GPLD1 GPN2 GPNMB GPR132 GPR137B GPR37 GPR63 GPR87 GPSM2 GPX2 GPX4 GRAP GREB1L GRIA2 GRIK2 GRK4 GRM3 GRPEL1 GRWD1 GSDMB GSK3B GSR GSS GSTT2 GTF2F1 GTF2H5 GTPBP1 GTPBP2 GYG1 GYS2 H1-3 H2AC13 H2AC18 H2AC6 H2AZ1 H2BC21 HABP4 HACD2 HACL2 HAGH HARS1 HARS2 HAT1 HAUS3 HCFC1R1 HDAC11 HDAC2 HDAC5 HDAC6 HDDC2 HEBP2 HEMK1 HEMK2 HERC4 HERC5 HEXB HGSNAT HIF1A HIP1R HIPK2 HIRIP3 HJURP HK1 HLA-DQA1 HLTF HLX HMG20B HMGA1 HMGB1 HMGB2 HMGB3 HMGCR HMGN3 HMGXB4 HMOX1 HMOX2 HNMT HNRNPAB HNRNPD HNRNPDL HNRNPF HNRNPH1 HNRNPH3 HNRNPL HNRNPM HNRNPR HOMER3 HOXA4 HOXA7 HOXB3 HOXC10 HOXC6 HP1BP3 HPGDS HPRT1 HPS1 HRAS HRH1 HRH3 HRK HROB HS3ST1 HS3ST3A1 HSD17B10 HSF1 HSP90AA1 HSPA4 HSPA6 HSPB1 HSPB6 HSPBP1 HSPE1 HTATIP2 HUS1 HYAL3 IARS1 IARS2 IBTK ICAM5 ICMT ICOSLG IDH3B IDI1 IER5 IFIH1 IFIT2 IFIT5 IFNGR1 IFRD2 IFT52 IFT56 IFT70A IGF2BP2 IK IKZF2 IKZF3 IL10 IL10RA IL18RAP IL1B IL36R IL4R IL7R ILF2 ILKAP IMMT IMPA1 IMPDH1 INHBA INPP1 INPP5B INPP5K INSIG1 INSM1 INTS1 INTS9 IPO13 IPO5 IQCE IQGAP1 IRF1 IRF4 IRF9 IRS2 ISCA1 ISCU ISG20L2 IST1 ISYNA1 ITGA10 ITGA4 ITGAE ITGAX ITIH2 ITPA ITPK1 ITPKC ITPR3 ITPRID2 IVL IZUMO4 JADE1 JAK1 JAK2 JCAD JMJD1C JMJD4 JPT1 JRKL KALRN KANSL1L KARS1 KAT7 KCNA1 KCNH2 KCNIP2 KCNJ12 KCNJ2 KCNJ3 KCNMB1 KCNMB3 KCNN3 KCNN4 KCNQ2 KCNV1 KCTD12 KCTD17 KDM2A KDM4D KHDRBS1 KHSRP KIAA0232 KIAA0319 KIF11 KIF14 KIF17 KIF18B KIF20B KIF22 KIF23 KIF2A KIF2C KIF4A KIF5B KIFBP KIN KL KLF4 KLF7 KLF8 KLHDC2 KLHDC3 KLHL20 KLHL22 KLRB1 KLRC3 KNTC1 KPNA2 KPNB1 KRT10 KRT16 KRT2 KRT31 KRT32 KRT5 KRT6A KRT76 KRT8 L3MBTL1 LAMC2 LAMP2 LAMTOR2 LANCL1 LAPTM4B LARP1 LARP6 LARS2 LASP1 LATS1 LAX1 LBR LCAT LDAF1 LDB1 LDB2 LDB3 LDHA LDLRAP1 LEF1 LEPR LEPROTL1 LGALS4 LGMN LHFPL2 LHX2 LIF LIG1 LILRA4 LILRB2 LIMD2 LIN7A LIPG LMAN1 LMAN2 LMAN2L LMNB1 LMNB2 LMTK2 LONRF3 LPGAT1 LRCH4 LRIF1 LRIG2 LRP10 LRP12 LRPAP1 LRRC15 LRRC17 LRRC2 LRRC20 LRRC36 LRRC41 LRRFIP1 LRRK1 LRRN2 LRRTM4 LSM1 LSM2 LSM3 LSM5 LSM6 LST1 LY6E LY6G6C LYPD3 LYRM1 MACF1 MAD2L1 MAD2L1BP MAFB MALL MALT1 MAN2B2 MANF MAP1LC3B MAP2K2 MAP2K3 MAP2K7 MAP3K11 MAP3K5 MAP3K7CL MAP4 MAP4K1 MAP4K2 MAP4K3 MAPK1 MAPK10 MAPK6 MAPK8IP1 MAPK8IP2 MAPRE1 MAPRE2 MARCKS MARCKSL1 MARF1 MARK1 MAST1 MAT2B MCL1 MCM10 MCM3 MCM7 MCMBP MCOLN3 MCTS1 MCUR1 MDC1 MDH2 MDM4 MDN1 ME1 MEAF6 MEAK7 MED17 MEIS1 MEOX1 MEPCE METAP1 METTL18 METTL22 METTL2B METTL8 MGAT4B MGAT4C MGMT MGST2 MGST3 MIA3 MICA MICAL1 MICU1 MIF MINAR1 MIS18A MKI67 MKNK2 MKS1 MLX MMP2 MMP24 MMP27 MMP28 MMP3 MMP9 MOB3B MOCS1 MOXD1 MPG MPHOSPH10 MPHOSPH8 MPP1 MPRIP MPST MPV17 MREG MRM1 MRM3 MROH7 MRPL12 MRPL16 MRPL17 MRPL19 MRPL23 MRPL28 MRPL3 MRPL4 MRPL42 MRPL58 MRPS12 MRPS14 MRPS15 MRPS16 MRPS28 MRPS30 MRPS33 MRPS7 MRTFB MRTO4 MS4A2 MSN MSR1 MST1 MT1X MTA1 MTHFD2 MTHFD2L MTMR1 MTNAP1 MTR MTREX MTSS2 MXI1 MYBL2 MYBPC3 MYC MYCBP MYDGF MYF5 MYH10 MYH7B MYL12B MYL6B MYO15B MYOC MYOM2 MYOZ3 MYT1L MZT2A N4BP1 N4BP2L1 N4BP3 NAA40 NAALAD2 NACAD NAGA NAMPT NAP1L1 NAP1L2 NAP1L4 NAT10 NBEAL2 NCAPD3 NCAPH NCBP2 NCBP3 NCDN NCOA2 NCOA3 NCOR1 NDEL1 NDRG1 NDRG4 NDUFA1 NDUFA9 NDUFAB1 NDUFAF3 NDUFAF4 NDUFB1 NDUFB11 NDUFB5 NDUFB7 NDUFC1 NDUFS1 NDUFV1 NEB NECAB3 NEK7 NEK9 NELFCD NENF NEO1 NEU3 NEUROD2 NFATC2IP NFE2L2 NFKBIB NFU1 NGDN NHERF1 NHP2 NIF3L1 NIN NIPSNAP2 NIT1 NKAIN1 NKAPD1 NKG7 NKX3-1 NME7 NOL9 NOP16 NOP56 NOTCH2 NOTCH4 NOVA2 NPDC1 NPEPL1 NPM1 NPM3 NPR1 NPTN NPY NPY1R NQO1 NR1D2 NR2F2 NR3C2 NR4A3 NR6A1 NRDC NRDE2 NRXN1 NSD2 NSDHL NSF NSMF NT5DC2 NTRK3 NUAK1 NUDCD3 NUDT1 NUDT11 NUDT6 NUP188 NUP205 NUP37 NUP54 NUP85 NVL NXPH3 NXT1 OGFOD1 OGFOD3 OGFRL1 OIP5 OLA1 OMG OR10H3 OR12D3 ORC2 ORC5 ORC6 ORM1 ORMDL2 OSBPL10 OSBPL9 OSGIN1 OSR2 OTUB1 OVOL1 OXSM OXSR1 P2RY1 P2RY10 P3H1 P3H4 P4HA1 P4HB PABPC4 PACC1 PACRG PACSIN2 PAF1 PAFAH1B3 PAFAH2 PAICS PAIP1 PAK4 PAK5 PALMD PALS1 PAMR1 PANX1 PARD6A PARN PARP1 PARP11 PARP12 PARPBP PATJ PAXBP1 PBK PBRM1 PBXIP1 PCBP1 PCBP3 PCBP4 PCCA PCCB PCDH1 PCDHA9 PCDHB12 PCDHGC3 PCIF1 PCK2 PCLAF PCLO PCNA PCNP PCOLCE2 PCSK1N PCSK2 PCYOX1L PCYT1A PCYT1B PDCD5 PDE1B PDE4B PDE6B PDHX PDIA4 PDIA6 PDLIM2 PDLIM5 PDLIM7 PDS5A PDSS1 PDSS2 PDXK PDZD7 PDZD8 PECR PEG3 PELI1 PEPD PEX10 PEX13 PEX16 PEX3 PEX5 PFAS PFDN1 PFKL PFKM PFKP PFN1 PGAP4 PGD PGGT1B PGLYRP4 PGM3 PGRMC1 PGRMC2 PHACTR4 PHB1 PHGDH PHIP PHLDA2 PHYH PI4K2A PIAS2 PIAS3 PIERCE1 PIGC PIGP PIGT PIK3R4 PIM1 PIN1 PIP4K2B PIP5K1B PIR PITPNA PITRM1 PJA1 PKM PKP2 PLA2G15 PLA2G4A PLA2R1 PLAA PLAAT3 PLCB4 PLCG1 PLD2 PLEC PLEKHA2 PLEKHA5 PLEKHB1 PLEKHM1 PLIN3 PLLP PLOD3 PLSCR1 PLXNA3 PLXNB3 PMM2 PMPCA PMPCB PMVK PNISR PNMA1 POGZ POLA1 POLA2 POLB POLD2 POLE2 POLM POLR1D POLR2C POLR2F POLR2G POLR2I POLR2K POLR2L POLR3B POLR3D POLR3E POLR3K POMP POP5 POT1 POU2F1 POU3F1 PPA2 PPFIA3 PPIA PPIE PPIH PPM1A PPM1G PPP1CC PPP1R11 PPP1R17 PPP1R3A PPP1R7 PPP1R8 PPP2R2A PPP2R3A PPP3CB PPP4C PPP4R1 PPP4R2 PRAMEF10 PRC1 PRDM4 PRDX1 PRDX4 PREP PRIM1 PRKAB1 PRKD3 PRKDC PRKG1 PROZ PRPF3 PRPF31 PRPS1 PRR16 PRR7 PRRC1 PRSS16 PRSS53 PRUNE1 PRUNE2 PSAT1 PSD PSMA3 PSMA4 PSMA7 PSMB1 PSMB3 PSMB4 PSMB5 PSMB6 PSMC1 PSMD10 PSMD11 PSMD13 PSMD3 PSMD4 PSMD8 PSMD9 PSME1 PSME2 PSME3 PSME3IP1 PSMG1 PSMG2 PSTPIP2 PTBP1 PTBP2 PTCD2 PTER PTGDS PTGER3 PTGES2 PTH1R PTK2 PTMS PTOV1 PTP4A1 PTPN11 PTPN12 PTPN22 PTPRA PTPRB PTPRC PTPRF PTPRK PTPRM PTPRN PTPRT PTTG1 PUDP PUF60 PUM2 PUS7 PWP1 PXMP2 PYCR3 PYGB PYGM PYGO1 QDPR QKI QPRT R3HCC1L R3HDM4 RAB11FIP3 RAB15 RAB1A RAB29 RAB33A RAB5A RAB5B RAB5C RAB6A RAB6B RAB7A RABAC1 RABEP1 RABEP2 RABGAP1 RABIF RAC3 RACGAP1 RACK1 RAD21 RAD23A RAD51 RAD51B RAD51D RAD54L2 RAD9A RAE1 RAI2 RALB RALBP1 RAMP3 RANBP10 RANBP17 RAP2A RAPGEF4 RAPGEF5 RARB RASA3 RASGRP2 RASSF7 RBBP7 RBBP8 RBFA RBFOX2 RBM15 RBM15B RBM25 RBM28 RBM3 RBM4 RBM42 RBM47 RBM5 RC3H2 RCC1L RCN1 RCN2 RELA RELN REPIN1 RER1 REX1BD REXO2 RFC2 RFC3 RFC4 RFC5 RFK RFTN1 RFX3 RGCC RGS9 RHEB RHOA RHOT2 RIBC2 RIGI RIN1 RIPK1 RIT2 RITA1 RLIG1 RLN2 RMDN1 RMI1 RNASEH2A RND1 RNF125 RNF144A RNF146 RNF19A RNF2 RNF216 RNF24 RNF7 RNH1 RNMT RNPS1 RORC RPA1 RPA4 RPAP3 RPH3A RPH3AL RPIA RPL11 RPL12 RPL13A RPL15 RPL19 RPL22 RPL24 RPL26 RPL26L1 RPL27A RPL29 RPL30 RPL31 RPL32 RPL34 RPL35A RPL4 RPL41 RPL6 RPLP0 RPN1 RPN2 RPP30 RPP38 RPS12 RPS13 RPS14 RPS15A RPS19 RPS2 RPS20 RPS27 RPS27A RPS27L RPS29 RPS3A RPS4X RPS5 RPS6 RPS6KA1 RPS6KA4 RPS7 RPSA RRAS RRM1 RRP1B RSAD1 RSL1D1 RSPH14 RTCB RTN2 RUNX1T1 RUSC2 RUVBL1 RUVBL2 RWDD2B RXRA RYR2 S100A10 S100A13 S100A4 S100A5 S100A8 S1PR4 SACM1L SAE1 SAMM50 SAR1A SAR1B SARAF SASH3 SBNO1 SCAPER SCARB1 SCARB2 SCGB1D2 SCN2B SCN3A SCN7A SCN8A SCO2 SCRIB SCRN1 SCRN3 SDC1 SDC2 SDC4 SDF2L1 SDHA SDHAF1 SEC13 SEC16A SEC61A1 SEC61G SECISBP2L SEH1L SELE SELP SEMA3F SEMA4D SEMA4G SEPHS2 SERBP1 SERF2 SERINC3 SERPINB1 SERPINB13 SERPINB6 SERPINE2 SETBP1 SETDB1 SETX SEZ6L SF3A1 SF3A2 SF3B1 SF3B4 SF3B5 SFMBT1 SFPQ SGK1 SGPL1 SGSM2 SH2D2A SH2D3A SH3BGR SH3BP2 SH3GL2 SH3PXD2A SHB SHCBP1 SHLD2 SHOC2 SIDT2 SIGLEC7 SIGLEC8 SIM1 SIPA1L3 SIRT1 SIRT4 SIRT6 SIT1 SKIC8 SKP2 SLAMF1 SLC11A2 SLC12A7 SLC14A2 SLC15A3 SLC17A9 SLC19A2 SLC24A2 SLC25A11 SLC25A13 SLC25A15 SLC25A17 SLC25A22 SLC25A28 SLC25A3 SLC25A36 SLC25A37 SLC27A6 SLC29A3 SLC2A11 SLC2A5 SLC35A1 SLC35A2 SLC35B1 SLC35D2 SLC35E3 SLC35H1 SLC37A4 SLC38A2 SLC38A7 SLC44A1 SLC49A3 SLC4A3 SLC6A16 SLC6A8 SLC6A9 SLC7A4 SLC8A1 SLC9A2 SLC9A6 SLIRP SLITRK2 SLK SMAD2 SMARCAL1 SMARCC1 SMARCD2 SMARCE1 SMC3 SMC4 SMCO4 SMG1 SMNDC1 SMPDL3B SMYD5 SNAP23 SNAP29 SNF8 SNIP1 SNRK SNRNP200 SNRNP27 SNRPC SNRPD1 SNRPD3 SNRPG SNRPN SNTA1 SNW1 SNX13 SNX16 SNX24 SNX27 SNX5 SNX7 SOAT1 SOBP SOCS2 SOCS5 SOD1 SOS1 SOSTDC1 SOX12 SOX15 SOX4 SP3 SPACA9 SPAG5 SPAG7 SPC25 SPCS1 SPDL1 SPG11 SPG21 SPHK1 SPI1 SPIDR SPINT2 SPOP SPR SPRY1 SPTB SPTBN4 SPTLC2 SQLE SRCAP SRD5A1 SREK1 SREK1IP1 SRP54 SRP72 SRPK2 SRPK3 SRPRB SRSF1 SRSF3 SRSF6 SS18L2 SSBP2 SSNA1 SSPN SSX7 ST3GAL5 ST8SIA3 STAP1 STIL STK17A STK25 STK4 STMN1 STOML1 STRADA STT3A STX10 STX12 STX16 STX17 STX7 STXBP3 STXBP6 SUCO SUGP2 SULT1A2 SUMO3 SUPT16H SUPV3L1 SUSD4 SV2A SVEP1 SVIL SWAP70 SYBU SYK SYNCRIP SYNE1 SYNGR1 SYNGR2 SYNJ2 SYNRG SZT2 TAB2 TACC3 TACO1 TADA3 TAF10 TAF12 TAF1B TAF5L TAF6 TAF6L TAF9B TALDO1 TAOK3 TARDBP TAS2R16 TASOR TAX1BP3 TBC1D1 TBC1D10B TBC1D19 TBC1D4 TBC1D5 TBC1D8 TBCA TBCB TBCD TBK1 TBL3 TBX5 TBX6 TCEAL2 TCEAL4 TCERG1 TCF7L2 TCFL5 TCIM TCN1 TCP11L1 TDG TDP1 TDRD7 TDRKH TEAD3 TEAD4 TECR TEDC2 TEF TEK TELO2 TENT4A TES TEX30 TFB2M TFCP2 TFDP1 TFG TFPI2 TGFBI TGM2 THAP10 THBD THBS2 THEM6 THOP1 THSD7A THTPA TIA1 TIMELESS TIMM13 TIMM50 TIMM9 TIMP1 TIMP4 TIPIN TLK2 TLN2 TLR6 TM2D3 TM6SF1 TM9SF3 TMCC1 TMCO1 TMED10 TMED3 TMEM100 TMEM106C TMEM131 TMEM134 TMEM147 TMEM160 TMEM168 TMEM204 TMEM208 TMEM243 TMEM255A TMEM267 TMEM51 TMEM53 TMEM94 TMEM97 TMEM9B TMPO TMPRSS2 TMPRSS3 TMX1 TMX4 TNFAIP8 TNFRSF10B TNFRSF10D TNFRSF21 TNFRSF4 TNFSF12 TNFSF13 TNFSF14 TNN TNNI3 TNNI3K TNPO1 TNS1 TNS4 TOB1 TOMM34 TOMM40 TOP2A TOP2B TOP3B TOP6BL TOPBP1 TP53AIP1 TP53I11 TPCN1 TPM1 TPM4 TPO TPP1 TPRKB TPX2 TRA2A TRA2B TRADD TRAK2 TRAPPC3 TRAPPC4 TRAPPC6A TRAPPC9 TRIAP1 TRIB3 TRIM27 TRIM37 TRIM46 TRIM52 TRIM62 TRIP12 TRIT1 TRMT112 TRMT13 TRO TSGA10 TSHZ2 TSKS TSKU TSLIG2 TSLIG3A TSNAX TSPAN4 TSPAN6 TSPYL1 TSSC4 TTBK2 TTC31 TTC4 TTLL7 TUBA4A TUBB TUBB3 TUBB4B TUBB6 TUBD1 TUBG1 TUFM TULP4 TUT7 TWF2 TWIST1 TXLNA TXNL4A TXNRD1 TYMP TYMS TYRO3 TYW1 U2SURP UAP1 UBA2 UBAP2L UBE2A UBE2C UBE2D2 UBE2I UBE2M UBE2N UBE2S UBE2W UBE2Z UBE4A UBN1 UBOX5 UBTF UCHL3 UEVLD UFL1 UFSP2 UGCG UMPS UNC119 UNC119B UNC50 UNC5C UNC93A UNC93B1 UQCR10 UQCRB UQCRC1 URI1 URM1 UROD UROS USE1 USP22 USP24 USP27X USP3 USP33 USP48 USP49 USP7 USP8 UTP11 UTP18 UTP3 UXS1 VAC14 VAMP5 VAPA VAPB VARS1 VAT1 VBP1 VCAN VCP VDAC1 VDAC2 VDR VEZF1 VILL VKORC1 VNN1 VPS11 VPS33B VPS35L VPS4A VRK1 VRK2 VWA5A VWA8 VWF WAS WASF2 WASHC3 WASHC4 WASHC5 WASL WDR1 WDR43 WDR59 WDR82 WDR91 WDTC1 WFDC2 WIPF2 WIPI2 WLS WNT6 WRAP73 WSB2 WTAP WWC3 WWTR1 XCL1 XDH XPC XPNPEP3 XPO1 XRCC5 XRCC6 YAP1 YBX1 YBX3 YEATS2 YIF1A YIPF4 YKT6 YME1L1 YTHDC2 YTHDF2 YWHAB YWHAE YWHAH YWHAZ ZAP70 ZBED8 ZBTB14 ZBTB18 ZBTB22 ZBTB3 ZBTB33 ZBTB40 ZBTB43 ZBTB6 ZC3H11A ZC3H12A ZC3H13 ZCCHC14 ZCCHC4 ZCWPW1 ZDHHC14 ZDHHC24 ZEB2 ZFP36L1 ZFP64 ZFPL1 ZFX ZKSCAN3 ZKSCAN4 ZMAT4 ZMIZ2 ZMYND11 ZMYND8 ZNF10 ZNF117 ZNF16 ZNF195 ZNF232 ZNF235 ZNF236 ZNF248 ZNF254 ZNF268 ZNF280B ZNF324 ZNF34 ZNF343 ZNF350 ZNF354A ZNF385D ZNF391 ZNF395 ZNF451 ZNF510 ZNF550 ZNF551 ZNF580 ZNF586 ZNF606 ZNF609 ZNF629 ZNF667 ZNF675 ZNF688 ZNF710 ZNF75D ZNF804A ZNF839 ZNF93 ZNHIT1 ZNHIT3 ZNRD2 ZSCAN18 ZSWIM8 ZWILCH ZWINT
